Paper: PMC7654049
Source: Rummagene, which extracts columns of genes from supplementary tables. Genes are given as human symbols even where the study used another organism, and not in the table's order.

Column: 12935_2020_Article_1600.nxml--Description
Caption: Moreover, different subsets of T cells, namely, T cell (general), T helper 1 (Th1), Th**2**  Correlation analysis between ZBTB7A and related markers of immune cellsCorCD8+ T cellCD8BT cell (general)CD3ECD2B cellCD19TAMCCL2IL10NeutrophilsCD11b (ITGAM)CCR7Dendritic cellHLA-DQB1HLA-DRAHLA-DPA1BDCA1 (CD1c)BDCA4 (NRP1)CD11c (ITGAX)Th1T-bet (TBX21)CD4TNF-α (TNF)IFN-γ (IFNG)Th2STAT6STAT5ACCR4IL13CXCR4Th17IL17ATregSTAT5BCCR8
Genes (21): CCL2, CCR4, CCR7, CCR8, CD19, CD2, CD3E, CD4, CD8A, CD8B, CXCR4, HLA-DPA1, HLA-DQB1, HLA-DRA, IL10, IL13, IL17A, STAT5A, STAT5B, STAT6, STIM1
